Paper: PMC6004257
Gene lists read by software from the paper's tables and supplementary files (Rummagene). Names were converted to human gene symbols, whatever the organism studied; row order is not kept.

Column: v1.xml-Table_1-Unnamed_0
Genes (13): FGF4, PIK3CA, DCHS2, FGF19, EPHA3, MYC, CNTNAP2, CDKN2A, PAPPA2, BIRC6, SMAD4, FAT2, CDKN2B

Column: v1.xml-Table_1-Gene
Genes (5): DNAH5, FGF3, FGFR1, TP53, CCND1
